Source: Rummagene, which extracts columns of genes from supplementary tables. Genes are given as human symbols even where the study used another organism, and not in the table's order.

Genes (89): ABCB5, ABCG2, ALCAM, ALDH1A1, ATM, ATXN1, AXL, BMI1, BMP7, CD24, CD34, CD38, CD44, CDS2, CHEK1, CXCL8, DACH1, DDR1, DKK1, DLL1, DLL4, DNMT1, EGF, ENG, EPCAM, ERBB2, ESR1, ETFA, FGFR2, FLOT2, FOXA2, FOXP1, FZD7, GATA3, GSK3B, HDAC1, ID1, IKBKB, ITGA2, ITGA4, ITGA6, ITGB1, JAG1, JAK2, KIT, KITLG, KLF17, KLF4, KMT2A, LATS1, LIN28A, LIN28B, MAML1, MERTK, MS4A1, MUC1, MYC, MYCN, NANOG, NFKB1, NOS2, NOTCH1, NOTCH2, PECAM1, PLAT, PLAUR, PML, POU5F1, PROM1, PTCH1, PTPRC, SAV1, SIRT1, SMO, SNAI1, SNIP1, SOX2, STAT3, TGFBR1, THY1, TWIST1, TWIST2, WDR5, WEE1, WNT1, WWC1, YAP1, ZEB1, ZEB2
Column: 41418_2024_1294_MOESM3_ESM.xlsx-STable1-Supplementary_Table_1

Paper: PMC11164886
